Source: Rummagene, which extracts columns of genes from supplementary tables. Genes are given as human symbols even where the study used another organism, and not in the table's order.

Genes (5): ZBED2 GJB2 S100A8 FABP7 AREG
Column: main.nxml--Gene
Caption: hypermethylated in warts, while the NANOGP3, AC106038.2, TPT1P2, SDC4P, PKMP3, and VN2R3P were hypomethylated. **Table 2**  Functions of the parent genes for the most differentially methylated pseudogenes in wartsMSANTD3RNU4ATACCRKNANOGPRELID3BTPT1SDC4PKMVN2R

Genes (7): SDC4 CRK TPT1 MSANTD3 PRELID3B NANOG PKM
Column: main.nxml--Parent_gene

Paper: PMC7783806
